Paper: PMC10034127 (part 8 of 19)
Gene lists read by software from the paper's tables and supplementary files (Rummagene). Names were converted to human gene symbols, whatever the organism studied; row order is not kept.

Column: mmc23.xlsx-Sheet1-Unnamed_14; mmc14.xlsx-Sheet1-Unnamed_1
Genes (1326): AAAS, AACS, AARS1, AARS2, AARSD1, ABCB1, ABCB10, ABCF2, ABHD11, ABHD12, ABHD14B, ABHD5, ACACA, ACADM, ACADS, ACADVL, ACAP2, ACBD5, ACBD6, ACBD7, ACSF3, ACSL1, ACSS3, ACTN4, ACYP1, ADD1, ADGRG1, ADH5, ADPRS, ADSL, AFG2A, AGO2, AGPAT1, AGPS, AGTPBP1, AHCY, AIDA, AIFM2, AIMP2, AKR1A1, AKR7A2, ALDH16A1, ALDH2, ALDH3A1, ALDH3A2, ALDH4A1, ALDH5A1, ALDH7A1, ALDH9A1, ALDOA, ALG9, ALPL, ALS2, AMACR, AMPD2, AMPH, ANAPC16, ANGEL2, ANKHD1-EIF4EBP3, ANKLE2, ANKMY2, ANKRD17, ANKRD52, ANO10, ANP32E, ANXA4, ANXA5, ANXA6, AP1B1, AP1G1, AP1G2, AP1S2, AP2A1, AP2A2, AP2S1, APEH, API5, APOOL, ARF1, ARF4, ARF6, ARFGAP1, ARHGAP32, ARHGEF10, ARHGEF11, ARID3A, ARIH2, ARL5A, ARL6, ARL6IP5, ARL8B, ARMC10, ARMCX3, ARPP19, ARSB, ART5, AS3MT, ASF1A, ASF1B, ASH2L, ASL, ASNS, ASRGL1, ATAT1, ATE1, ATG16L1, ATG3, ATG7, ATG9A, ATIC, ATP13A3, ATP1A1, ATP1B1, ATP2A3, ATP2B1, ATP2B4, ATP5F1C, ATP5IF1, ATP6V1B2, ATP6V1C1, ATP6V1H, ATP9A, AVL9, BACE2, BACH1, BCAM, BCAP31, BCAT1, BDH1, BDH2, BECN1, BET1L, BIRC6, BLM, BLOC1S3, BLOC1S4, BLVRA, BPNT1, BPTF, BRIP1, BSDC1, BUD23, BZW1, C11orf68, C14orf119, C17orf75, C2CD5, C2orf76, C4orf33, C5orf24, C6orf120, C8orf82, CA2, CAAP1, CABLES2, CADM4, CAMK1, CAMKMT, CAP2, CAPN1, CAPN7, CAPRIN1, CASKIN2, CASP2, CASP8, CAT, CBX3, CCDC134, CCDC22, CCDC43, CCDC93, CCM2, CCN1, CCNDBP1, CCT8, CD151, CD46, CD82, CD99, CDC25B, CDC45, CDC50B, CDCA3, CDH1, CDH6, CDK2, CDK4, CDK5, CDK5RAP1, CDK5RAP3, CDS2, CEMIP2, CEP170, CEP170B, CEP97, CEPT1, CERT1, CFAP20, CFAP418, CGN, CHAF1A, CHKA, CHLSN, CHMP1B, CHMP2A, CHMP2B, CHMP4B, CHMP5, CHP1, CHTF8, CIAO1, CIP2A, CISD1, CLDN4, CLGN, CLPTM1L, CLUH, CMIP, CNOT12, CNP, COA7, COASY, COBLL1, COCH, COG2, COG4, COG6, COL12A1, COL2A1, COL6A1, COMMD3-BMI1, COMT, COPB2, COPS6, CORO7-PAM16, CPD, CPLX1, CPOX, CPT2, CRABP2, CRAT, CRB3, CRELD1, CRELD2, CROT, CRYBG3, CRYL1, CSDE1, CSK, CSNK1D, CSNK1E, CSNK1G3, CSPP1, CSTF3, CTDSPL, CTNNB1, CTNNBL1, CUEDC1, CUL1, CUL2, CUL4A, CUL4B, CUL9, CYB5B, CYB5R4, CYBA, CYBC1, CYFIP2, CYLD, CYP4V2, CYRIB, DAAM1, DCAF1, DCAF11, DCAF13, DCAF16, DCAKD, DCBLD2, DCK, DCTN3, DCUN1D1, DCXR, DDB1, DDR1, DDX19A, DDX21, DDX28, DDX39B, DDX42, DDX47, DDX49, DDX5, DDX50, DDX54, DDX6, DECR1, DENND11, DENND6A, DERA, DGCR2, DGKE, DHCR7, DHRS3, DHX29, DHX38, DHX40, DIABLO, DIAPH1, DIAPH2, DIAPH3, DIPK2A, DIS3, DIS3L, DLST, DMAP1, DNAJA3, DNAJB1, DNAJB14, DNAJB2, DNAJC1, DNAJC5, DNAJC7, DNPEP, DNPH1, DPAGT1, DPH6, DPM1, DPP7, DPY19L1, DSN1, DUS2, DUT, DYNC1H1, DYNC1I2, DYNC2H1, DYNLL1, DYNLL2, DYRK1A, EBP, ECD, ECH1, ECI1, ECSIT, ECT2, EDF1, EDRF1, EEF1A2, EEF1D, EEPD1, EFCAB14, EFHD2, EFL1, EHF, EIF2AK4, EIF2S1, EIF3K, EIF3M, EIF4EBP1, EIF4G2, EIF5A2, ELAC2, ELOC, ELP5, ELP6, EML3, EMP2, ENDOG, ENO1, ENO2, ENOSF1, ENPP1, ENPP4, ENTPD5, EPB41, EPHA5, EPN2, ERAL1, ERBB3, ERC2, ERGIC2, ERGIC3, ERI1, ERLIN2, ERMP1, ERO1B, ESCO1, ETFB, ETNK1, EVL, FADS2, FAF1, FAHD2A, FAM114A1, FAM120B, FAM91A1, FANCL, FAR1, FARP1, FASN, FASTKD5, FBP1, FBXL18, FBXO30, FBXO4, FBXW8, FCGRT, FDFT1, FDXR, FGD4, FGGY, FHIP2A, FHIP2B, FHOD1, FKBP7, FLCN, FLOT1, FLOT2, FNTA, FRMPD3, FSCN1, FTO, FXN, G3BP2, GAA, GABARAPL2, GABPA, GABPB1, GAK, GALC, GALNT12, GALNT7, GALT, GAP43, GAS2L3, GBA2, GBF1, GCAT, GCFC2, GCLM, GCNT1, GDI1, GEMIN5, GFPT2, GFUS, GGCT, GGCX, GHDC, GLDC, GLIPR2, GLRX, GLS, GMNN, GNAQ, GNE, GNG5, GNL2, GNPAT, GNPDA1, GNPDA2, GNPNAT1, GOLGA8N, GON7, GORASP1, GOSR1, GOT1, GPALPP1, GPAT4, GPATCH11, GPATCH8, GPD1L, GPR180, GPRIN1, GPT2, GRAMD4, GSN, GSR, GSTK1, GSTM2, GTF2A2, GTF2H2, GTSE1, GUK1, H1-3, HACL2, HADHA, HAPLN3, HAT1, HAUS4, HBB, HCFC1, HDAC6, HDGF, HDHD5, HEATR3, HEXD, HEXIM1, HIKESHI, HINT2, HIRIP3, HK1, HLA-C, HLCS, HLTF, HMGA2, HMGB2, HMGCL, HMGCR, HMGN5, HMOX1, HNRNPR, HOOK3, HPF1, HSD17B12, HSD17B4, HSDL1, HSPA13, HSPB1, HSPE1-MOB4, HTATIP2, ICA1, IDH1, IER3IP1, IFIT1, IFT56, IFT81, IFT88, IGF2BP2, IGF2BP3, IGSF3, IKBIP, IKBKB, ILK, IMMT, INTS14, INTS15, INTS8, IPO13, IQGAP1, IRGQ, ISCA1, ITGA1, ITGA2, ITGA5, ITGA6, ITGAV, ITGB3, ITGB4, ITGB5, ITPKC, ITPR2, ITPR3, ITPRID2, JMJD6, KATNAL1, KATNB1, KHNYN, KIAA0930, KIAA1549, KIF14, KIF20A, KIF23, KIF5B, KIF7, KIFBP, KIRREL1, KIT, KLF16, KLHL13, KLHL14, KNSTRN, KNTC1, KPNA4, KRABD3, KRT84, KTI12, L3HYPDH, LAGE3, LANCL1, LATS1, LBR, LDHB, LHPP, LIG1, LIMD2, LIN52, LIN7A, LIPA, LLGL1, LMAN1, LMAN2L, LMF2, LMOD1, LNPEP, LNX2, LONP2, LPCAT3, LPCAT4, LPIN1, LRATD2, LRCH4, LRP1, LRP6, LRR1, LRRC40, LRRC41, LRRC42, LSM14B, LSM2, LSM4, LUZP1, LYAR, LYPLA1, LYPLA2, LZTFL1, M6PR, MACO1, MAEA, MAGOHB, MALT1, MAN2A1, MAP1LC3A, MAP1LC3B, MAP2, MAP2K1, MAP2K7, MAP4, MAP4K3, MAP4K5, MAPK13, MAPK8, MAPK9, MBTD1, MCEE, MCFD2, MCM2, MCM3, MCM6, MCM7, MCRIP1, MDH1, ME1, MED17, MED20, MED22, MED24, MED28, MED30, MED4, MED8, MEGF9, MFF, MGAT1, MGAT2, MICAL2, MID1, MID1IP1, MIER3, MIGA1, MIOS, MISP, MMADHC, MMS19, MOB1B, MOGS, MPP1, MPP2, MPV17L2, MPZL1, MROH1, MRPL12, MRPL37, MRPL39, MRPL40, MRPL45, MRPL53, MRPS11, MRPS22, MRPS27, MRPS28, MRPS34, MRTFB, MSH6, MSX1, MT-ATP8, MT-ND5, MTARC2, MTERF3, MTF2, MTHFR, MTHFS, MTMR6, MTPN, MTR, MYBBP1A, MYO19, MYO1C, MYO6, MZT1, N4BP1, NAA15, NAA16, NAA25, NAAA, NAB1, NAB2, NADK, NAGK, NANS, NASP, NAT10, NAT14, NCAPH2, NCEH1, NCK1, NCK2, NCKAP1, NCOA1, NDC1, NDRG3, NDRG4, NDUFA7, NDUFB10, NDUFB11, NDUFB3, NDUFB5, NDUFB6, NDUFB7, NDUFV1, NDUFV2, NDUFV3, NECAP1, NEDD4, NEDD8, NEDD9, NEK1, NEK7, NELFB, NENF, NF1, NFKB1, NFKB2, NIPSNAP1, NLN, NMD3, NME3, NMRAL1, NNT, NOA1, NOB1, NOC3L, NOL3, NOMO2, NOTCH2, NOVA1, NOXA1, NPHP3, NPLOC4, NQO1, NR2F6, NR3C1, NRAS, NSD3, NSL1, NT5C, NT5DC2, NTMT1, NUB1, NUCB2, NUDCD2, NUDT14, NUDT18, NUP107, NUP155, NUP210, NUP50, NUP58, NUSAP1, NVL, OCIAD1, OCLN, OCRL, OGA, OMA1, ORAI1, OS9, OSBP, OSBPL11, OSBPL2, OSTM1, OTUD6B, OTUD7B, OXR1, OXSR1, P4HB, PAAF1, PACSIN1, PAF1, PAK1, PAK1IP1, PALD1, PALLD, PANK3, PAPSS2, PARD6B, PARN, PARP2, PATZ1, PAXX, PCBD1, PCCA, PCLAF, PCMTD2, PCNA, PDCD4, PDIA6, PDLIM5, PDRG1, PDSS2, PDXP, PEA15, PEX14, PEX3, PFDN2, PFKL, PFN2, PGM1, PGM3, PGRMC1, PHB1, PHF23, PHKG2, PHYH, PHYHD1, PI4KA, PIGS, PIK3C2G, PIP4K2A, PIP4P1, PIP5K1C, PIR, PITHD1, PITPNA, PITPNM1, PKMYT1, PLA2G4A, PLBD2, PLCB1, PLCB3, PLCD1, PLCD3, PLEK2, PLEKHA2, PLK1, PLOD1, PLOD3, PLPP6, PLXNA1, PLXNB2, PM20D2, PMM1, PMPCB, PNO1, PNPO, POFUT4, POGLUT1, POGLUT2, POLA1, POLD2, POLD3, POLDIP2, POLE, POLE2, POLE4, POLR1D, POLR1E, POLR2M, POMK, POP1, PPAT, PPIL1, PPM1A, PPP1R14B, PPP1R14C, PPP2R1B, PPP2R5E, PPP6R2, PPP6R3, PRADC1, PRDX5, PRIM1, PRIM2, PRKAB1, PRKAG1, PRKAR1A, PRKCD, PRKCSH, PRMT5, PRODH, PROM1, PROSER2, PRPF18, PRPF6, PRR11, PRR15, PSAT1, PSME1, PSME2, PSME3, PSTPIP2, PTBP2, PTER, PTGES2, PTP4A2, PTPN6, PTPRJ, PTRH2, PUM1, PURA, PWP1, PWWP2A, PYCR2, PYGL, QARS1, QPCTL, QRICH1, QSER1, QSOX1, QTRT2, RAB13, RAB18, RAB1A, RAB1B, RAB21, RAB28, RAB2A, RAB34, RAB39A, RAB3B, RAB3IP, RAB6A, RAB6B, RABGAP1, RABGGTA, RABGGTB, RALB, RALGPS2, RAMAC, RANBP2, RANBP6, RAP1GAP, RASA3, RBBP4, RBBP7, RBL1, RBL2, RBM22, RBM3, RBP2, RC3H2, RCN2, RDH11, RDH14, REEP1, REEP5, RETREG2, RFK, RGL2, RHOD, RIC8A, RIF1, RIGI, RILP, RIMOC1, RIOX2, RNASEL, RNASET2, RNF123, RNF2, RNF214, ROCK2, RPA3, RPF2, RPL23, RPL23A, RPN1, RPS15, RPS19BP1, RPS2, RPS27A, RPS4X, RPS7, RRM1, RRP12, RRP15, RRP7A, RRP8, RSL1D1, RSPRY1, RTCA, RTF2, RTN1, RTN2, RTN3, RUNDC1, RUSF1, RWDD4, RXRA, S100A16, SACK1D, SACM1L, SAE1, SAMD4B, SAPCD2, SBNO1, SCCPDH, SCFD1, SCOC, SCP2, SCRN1, SCRN2, SCRN3, SDHAF3, SEC11A, SEC14L2, SEC23A, SEC24C, SEC61A1, SEC61B, SECISBP2L, SELENBP1, SELENON, SELENOT, SEMA3B, SEPTIN5, SEPTIN8, SEPTIN9, SERAC1, SERBP1, SERF2, SERPINB1, SERPINB9, SF3B2, SF3B6, SFN, SFT2D3, SFXN1, SFXN2, SFXN3, SGTA, SH3BP1, SH3D19, SH3GL2, SH3GLB2, SH3KBP1, SH3PXD2B, SHCBP1, SHOC2, SHROOM4, SHTN1, SIAE, SIGIRR, SIRT2, SIRT5, SIVA1, SIX4, SIX5, SKA3, SKP2, SLC12A2, SLC12A4, SLC12A7, SLC15A1, SLC1A4, SLC1A5, SLC25A24, SLC25A25, SLC25A3, SLC25A40, SLC27A3, SLC27A4, SLC27A6, SLC30A5, SLC35D1, SLC35E1, SLC39A14, SLC39A6, SLC4A2, SLC7A1, SLC7A11, SLC9A1, SLFN5, SLK, SMAD3, SMARCA1, SMARCA4, SMARCA5, SMARCAD1, SMPD4, SMYD5, SNAP29, SNIP1, SNRNP27, SNRPD2, SNRPE, SNTB1, SNTB2, SNW1, SNX7, SPAST, SPATS2, SPC25, SPRY1, SQLE, SQOR, SQSTM1, SRD5A3, STAM2, STARD10, STAT2, STAT3, STAU1, STIM1, STK17B, STK38, STRAP, STRBP, STT3A, STX17, STX3, STX5, STX6, STXBP2, STXBP4, STYX, SUMO2, SUMO3, SUN1, SURF6, SUZ12, SYNE2, SYTL4, TAF4, TAF6, TAGLN3, TANC1, TBC1D24, TBC1D5, TBPL1, TCAF1, TCEA1, TCEAL1, TCEAL3, TCF4, TDG, TDRD7, TDRP, TECR, TEDC1, TEFM, TET2, TFDP2, TGFA, THBS1, THG1L, THUMPD1, THYN1, TIMELESS, TIMM29, TIMM50, TIMP2, TIPIN, TIPRL, TK1, TKT, TLCD4, TLE3, TLK1, TMCC1, TMED4, TMED5, TMEM106C, TMEM134, TMEM164, TMEM192, TMEM209, TMEM230, TMEM237, TMEM245, TMEM259, TMEM263, TMEM33, TMEM41A, TMEM43, TMEM62, TMLHE, TMSB4X, TMT1A, TMTC3, TMUB1, TMX1, TMX3, TNFAIP8, TNFRSF10A, TNS3, TOM1L1, TOMM34, TOMM70, TOR1AIP2, TP53I11, TPM1, TPPP3, TPRG1L, TRABD, TRAPPC12, TRAPPC4, TRIM16, TRIM25, TRIP12, TRIP6, TRIR, TRMT11, TRMT13, TRMU, TSC22D4, TSG101, TSPYL1, TSR1, TTC14, TTC19, TTC39B, TTC5, TUBG1, TULP3, TUSC1, TUSC3, TVP23B, TWF1, TWF2, TXN, TXN2, TXNDC12, TXNDC15, TXNRD2, TYK2, TYW3, UAP1L1, UBA2, UBA3, UBAP1, UBE2G2, UBE2K, UBE2L3, UBE2S, UBE2T, UBE2Z, UBE4B, UBL3, UBR2, UBR7, UBXN2B, UBXN6, UFD1, UFSP2, UGDH, UPP1, UQCC4, UQCRB, UQCRH, USP1, USP15, USP24, USP3, USP4, USP48, USP5, UTP11, UTP14A, UTP15, UTP4, VASN, VAV2, VBP1, VCL, VDAC1, VKORC1, VMA21, VPS37A, VPS54, VRK1, VWA8, WDHD1, WDR4, WDR44, WDR45B, WDR48, WDSUB1, WNK2, WTAP, XIRP2, XPO4, XPO5, XPOT, XRCC1, XRN1, XTBD1, XYLB, YBX1, YEATS4, YIF1A, YRDC, YTHDF3, ZBED1, ZBED3, ZBTB35, ZCCHC3, ZDHHC20, ZFAND5, ZFR, ZFYVE19, ZNF143, ZNF148, ZNF618, ZNF621, ZNF703, ZNHIT3, ZNHIT6

Column: mmc30.xlsx-Sheet1-Unnamed_1; mmc24.xlsx-Sheet1-Unnamed_1; mmc27.xlsx-Sheet1-Unnamed_1
Caption: was 97, with overrepresented of functions related to response to ER stress (Figure 15; **Table S28**)  Table S28. List of proteins significantly altered in abundance in response to non-targeting inhibitor and miR-671-5p inhibitor, related to Figure 15Final column lists proteins solely altered by miR-671-5p mimic once off target effects are removed (p<0.05), n = 3
Genes (450): AAR2, ABHD4, ACAD10, ACLY, ACO1, ACOT8, ACSF2, ACSF3, ACSS1, ACTB, ADGRG1, ADNP2, ADPRH, AFG2B, AGPAT2, AHCY, AK3, AKAP13, AKAP8L, AKR1C3, ALDH1L2, ALDH3A1, ALDH7A1, ALKBH8, ANAPC16, ANTXR1, ANXA3, ANXA4, ANXA6, AP3M1, AP3S1, ARCN1, ARFGAP2, ARHGAP10, ASNS, ASRGL1, ATAD3B, ATAT1, ATG12, ATP2C1, ATP7A, ATRAID, BBS4, BBS7, BCL2L12, BCL9, BCS1L, BLVRB, BMPR2, BUB3, C12orf57, C17orf75, C1orf167, C2CD2, CABLES1, CACYBP, CADM4, CAPN5, CAPRIN1, CASC3, CASTOR1, CCDC8, CCN1, CD63, CDC42BPB, CDK19, CDKN1C, CDR2L, CDSN, CEPT1, CETN2, CHD2, CLCC1, CLMN, CLSPN, CMTR2, CNN3, CNP, COL18A1, COMMD1, COQ5, COTL1, COX10, CPSF4, CRABP1, CREBBP, CS, CST3, CSTB, CYBRD1, CYC1, DCBLD2, DCTN3, DCUN1D4, DDR1, DEPTOR, DHRS1, DHRS2, DHTKD1, DICER1, DIS3L2, DNAAF2, DNAJC13, DNAJC16, DNAJC17, DNAJC25, DNTTIP2, DOK7, DPH1, DPY30, DPYSL2, DPYSL4, DYM, DYNLL2, DYRK1A, ECHDC1, EDEM3, EIF2S2, EIF4A2, EIF4A3, EIF4E3, EIF4EBP1, ELMO2, EPB41L1, EPB41L4B, EPS8L2, ESF1, ESRP1, ESYT2, FAF2, FAM114A2, FAM161A, FAM241B, FAS, FBXO46, FBXW11, FCHO2, FDPS, FIG4, FKBP10, FNBP1L, FNDC3A, G3BP2, G6PD, GALNT2, GAN, GBA1, GCC1, GDAP2, GDPD1, GGCT, GGH, GGNBP2, GIPC1, GLB1, GMDS, GOLPH3, GPC1, GPSM1, GPX8, GSK3B, GSS, GSTP1, GSTZ1, GTF2A1, GTF2F1, GULP1, HAUS3, HMGCS1, HSBP1, HSP90B1, HSPD1, HTATSF1, HTRA2, HYCC2, IDI1, IFIT3, IFT52, INA, ISG15, ITIH2, JPH1, JUND, KAT14, KCTD3, KHDC4, KHSRP, KIF2C, KPNA2, KRT1, KRT10, KRT2, KRT74, LAMB1, LAP3, LGALS1, LGALS8, LIAT1, LIN37, LMAN2, LMBRD2, MAP1B, MAP3K2, MAP4, MAP4K3, MCL1, MED19, MELTF, MGMT, MKI67, MLST8, MMP14, MOB1B, MPST, MPZL1, MRGBP, MRPL45, MRPS10, MRPS27, MSRB3, MT-ND1, MTERF4, MTHFD1, MTHFD1L, MTX3, MYCBP, MYH13, NAA10, NAB1, NACC2, NBR1, NCOA1, NDRG2, NDUFB7, NDUFS8, NECAP1, NECAP2, NIPSNAP2, NIT2, NKIRAS1, NMD3, NMT2, NPM1, NRDE2, NRGN, NT5DC1, NUS1, OAT, OMA1, OSBPL6, P4HA1, P4HA2, PBXIP1, PCBP2, PDCL3, PDGFRL, PDK1, PET117, PFN2, PGAM1, PGM2L1, PGR, PHLDB3, PIK3C2A, PIN1, PKM, PLEKHG3, PLEKHJ1, PLIN3, POFUT1, POLL, POLR3E, POTEI, PPIA, PPP1R18, PPP3CA, PPP3R1, PPWD1, PRDM11, PRKAR1A, PRMT3, PRSS2, PSAT1, PSMC3, PSMD6, PTPN18, PTPN9, PTTG1IP, PXYLP1, PYCR1, R3HDM4, RAB10, RAB18, RAB28, RAB38, RAB39A, RAB3D, RAB7A, RACGAP1, RAP1GAP, RBM41, RCC1L, RCOR1, RDX, RETSAT, RGS10, RHOB, RIOK2, RIPOR1, RNASEH1, RNF149, RNF20, RP2, RPA1, RPS28, RPS6KA4, RRM2, RRP8, RSF1, RTEL1, RTN4IP1, SACS, SAMHD1, SBF1, SCAI, SCARB2, SCD5, SCML2, SCO1, SDHAF2, SEC23IP, SEMA3A, SETD1A, SETD2, SETX, SGF29, SGK3, SH3GL1, SH3KBP1, SH3RF1, SKA1, SKA2, SKIC3, SLC12A2, SLC15A1, SLC16A3, SLC16A7, SLC19A2, SLC25A12, SLC25A13, SLC25A19, SLC25A40, SLC26A2, SLC29A2, SLC35A1, SLC35A4, SLC35D1, SLC39A8, SLC60A2, SMG7, SMG8, SMPD1, SNIP1, SNRPB2, SNX15, SNX17, SNX19, SOAT1, SOD3, SP3, SPART, SPRYD4, SPTBN4, SRP9, SRRT, STARD7, STAT5B, STK25, STK38L, STX16, STXBP1, SUPT4H1, SUPT5H, SUSD1, SWAP70, SYNE2, SZT2, TAF1, TARS1, TCOF1, THG1L, THTPA, TIA1, TIMM44, TJP3, TLN1, TMEM106C, TMEM161B, TMEM223, TMPO, TNRC6A, TRAPPC1, TRAPPC11, TRIM5, TRIOBP, TRIP13, TRMU, TSC1, TTC39B, TTYH3, TUBGCP3, TUFT1, TXLNG, TXNDC12, TXNDC17, TXNL1, UAP1L1, UBE2A, UBE2H, UBE2T, UBE3D, UBXN1, UGGT1, UPP1, UQCRQ, USP13, USP8, VAMP3, VDAC1, VDAC3, VTI1B, VWA5A, WASL, WDR1, WDR12, WDR18, WDR46, WRN, WWC3, XPO6, XYLT2, YPEL5, ZBTB34, ZC3H15, ZCCHC8, ZDHHC17, ZNF446, ZNF732, ZSWIM8, ZYG11B

Column: mmc30.xlsx-Sheet1-Unnamed_8
Genes (528): AACS, AAMDC, ABCD3, ACAP2, ACBD5, ACD, ACLY, ACP1, ACSF2, ACSL1, ACTBL2, ACTN4, ADAM10, AGFG2, AGO1, AGR2, AHCY, AKAP17A, AKR1A1, AKR1B15, AKT1, ALDH1L2, ALDH4A1, ALG8, AMD1, AMFR, ANKFY1, ANKRD52, ANXA4, AP1M2, APPL2, ARF1, ARF4, ARF5, ARFGAP2, ARHGAP18, ARHGEF16, ARID4B, ARK2N, ARL6, ARL8B, ARMC6, ARMCX3, ARPIN-AP3S2, ASH2L, ASL, ASNSD1, ASS1, ATAD3B, ATG12, ATOX1, ATP11B, ATP13A2, ATP1A1, ATP5F1D, ATP6V1C1, B4GALT1, B4GALT3, BAG6, BCL2L12, BCR, BET1, BOLA1, BOP1, BPIFB1, BRD7, C12orf57, C15orf40, C1orf174, C5orf24, CABLES1, CACYBP, CAMK4, CAPZA2, CAV1, CAVIN1, CCM2, CCNH, CDCA7, CDK1, CDK12, CDK19, CDS2, CEBPZ, CELSR1, CGN, CHAMP1, CHD2, CHMP2A, CHMP3, CHPF, CHRAC1, CIAO2B, CISD2, CLIC3, CLIC6, CLN3, CLSTN1, CMTR1, CNEP1R1, CNP, COG6, COMMD6, COMMD8, COPB2, COPS3, COPS7B, COX15, COX17, COX5B, COXFA4, CTDSPL, CTNNB1, CTSB, CUL1, CXorf38, DAB2IP, DCTN2, DDX39A, DDX42, DDX43, DENND2D, DHRS1, DHRS13, DHRS7, DIS3, DMTN, DNAJC21, DNAJC25, DNAJC5, DPH1, DR1, DSG2, DSTN, DUS2, EARS2, ECI1, EFNB1, EFR3A, EIF1AD, EIF2B5, EIF4A1, EIF5A2, ELMOD2, EOGT, EPB41L4B, EPHB2, ERAL1, ERCC3, ERF, ERGIC2, ERGIC3, ESCO2, ESF1, EWSR1, EXOC5, EXOC8, FAAH, FADS1, FAM174B, FASTKD1, FBXO21, FBXO44, FBXO45, FBXW11, FGFR1OP2, FIRRM, FKBP4, FKBP8, FOXO3, FSCN1, FUCA2, GAB1, GART, GBP1, GDA, GET1, GET4, GLB1, GLRX, GLT8D1, GNA13, GNAI2, GNAQ, GNAS, GNPDA1, GNPDA2, GOLGA8N, GOSR2, GPAA1, GPAT3, GPC1, GPD1L, GPI, GSN, GSS, GSTM2, GSTM3, GSTP1, GSTT1, GSTZ1, GTF2IRD1, GTF3C1, GTF3C3, GUK1, GULP1, HACD2, HACD3, HACE1, HADHB, HEATR5A, HGD, HGS, HOXD9, HS1BP3, HSD17B11, HSD17B8, HSPA8, HYCC2, HYOU1, IFT57, IGLL5, IMMT, IMPACT, INO80, IRAK4, ITGB4, ITPKA, ITPR2, JAGN1, JPH1, KAT2B, KATNB1, KCTD18, KDELR1, KDM3B, KLC2, KLC3, KLF16, KRI1, KRT16, KRT6B, L3MBTL3, LARP1B, LIMD2, LMBR1, LRRC8E, LRWD1, LTBP4, LYRM2, M6PR, MALT1, MAN1B1, MAOB, MAP1LC3A, MAP4K3, MARVELD2, MDH1, MED18, MED24, METAP1D, METTL15, METTL2B, MGST2, MGST3, MIGA1, MINK1, MITD1, MKI67, MLST8, MOB1B, MOCS1, MOXD1, MRM2, MRPL32, MRPL33, MRPS34, MT-ND2, MTFR2, MTHFD1L, MTHFS, MTOR, MYO6, MZT1, NAA10, NAA15, NAA20, NAGLU, NAGPA, NARF, NAXD, NCK2, NDUFA3, NDUFB11, NDUFB6, NDUFB7, NEDD1, NENF, NES, NFIA, NHP2, NMT2, NOL9, NOP10, NR2C2AP, NSD3, NT5DC3, NUCLEOLIN, NUDT11, NUDT14, ODR4, OGA, ORC2, OSBP, OSBP2, OTUB1, PAAF1, PACS1, PACSIN1, PAK1IP1, PCNT, PCYOX1, PCYOX1L, PDP1, PEX14, PFKM, PFKP, PI4K2A, PIK3CA, PLCD1, PLCG2, PLLP, PMM1, PMPCB, PNP, POLD2, POLDIP2, POLDIP3, POLK, POLR2H, POLR3E, PPAT, PPDPF, PPP1R14B, PPP1R14C, PPP1R3D, PRDX4, PREP, PRIM1, PRKACA, PRPF6, PRSS2, PSMD12, PSMD6, PTPN1, PTPN18, PTPN23, PTRH1, PWWP2A, PYCR1, PYCR3, QRSL1, R3HDM4, RAB10, RAB11B, RAB13, RAB14, RAB34, RAB3D, RABGGTA, RAD18, RAE1, RALA, RAP2C, RASAL2, RBMS2, RBMS3, RCOR1, RER1, RETREG3, RFC2, RFC4, RHPN2, RNF141, RNF170, RNF187, RNGTT, RPL30, RPL36AL, RPL8, RPS15A, RPS6KA5, RRBP1, RRP1B, RSF1, RTN1, SACM1L, SBDS, SCAI, SCAMP1, SCAP, SDAD1, SDHAF4, SEC62, SEH1L, SEMA4D, SEPTIN7, SERINC3, SGMS2, SHCBP1, SHMT2, SHTN1, SIX5, SKA1, SLC12A2, SLC12A4, SLC25A1, SLC25A11, SLC25A41, SLC27A6, SLC35A4, SLC38A1, SLC44A1, SLITRK5, SMARCA5, SMOC2, SNRNP27, SNRPD1, SNX1, SPATS2, SPHK2, SPOUT1, SPTLC2, SRBD1, SRFBP1, SSBP3, SSR1, STAM, STAT2, STRN4, STX2, STX5, STX7, SUCLG1, SUGP2, SUMO3, SUOX, SYNGR2, TAF6, TAGLN3, TAMM41, TBC1D9B, TBCD, TBL3, TDRD3, TENT4B, TERF1, TEX30, TFRC, THAP11, THBS1, TIMM17B, TIMMDC1, TLCD3A, TMA16, TMED10, TMED7, TMEM102, TMTC3, TOLLIP, TOP2B, TRIM5, TRIP4, TRIR, TRMT112, TRMT2A, TRMT61A, TSC22D2, TTC12, TTC39A, TTC39B, TTC5, TTF2, TTI1, TXNDC15, TYMS, TYRO3, UBA3, UBE2A, UBE2G2, UBR7, UBXN1, UEVLD, UGGT2, UNC45A, UQCC6, UQCRB, UQCRC2, USP22, UTP11, VANGL1, VCPIP1, VKORC1, VPS16, VPS4A, WDFY3, WDR1, WDR18, WDR4, WDR55, WDR59, WDR6, WFS1, WIPF1, WIPI2, XPO7, XRN1, XYLB, ZCCHC3, ZDHHC3, ZFP91, ZFYVE19, ZFYVE26, ZNF414, ZNF451, ZNF621, ZNHIT6, ZWILCH

Column: mmc19.xlsx-Supplementary_Table_18A-Unnamed_0
Caption: Table S18. S18A) List of gene names in segments of Venn diagram related to Figure 14. S18B) RNA-Seq data for human endometrial biopsies for mRNAs matching 1,080 proteins changed in response to miR-542-3p mimic, related to Figure 14. S18C) RNA-Seq data for human endometrial biopsies for mRNAs matching 714 proteins changed in response to miR-542-3p inhibitor, related to Figure 14. S18D) RNA-Seq data for human endometrial biopsies for mRNAs matching 181 proteins changed in response to miR-542-3p mimic AND inhibitor, related to Figure 14.18A) List of gene names in segments of Venn diagram related to Figure 14.18B) RNA-Seq data for human endometrial biopsies for mRNAs matching 1,080 proteins changed in response to miR-542-3p mimic, related to Figure 14.18C) RNA-Seq data for human endometrial biopsies for mRNAs matching 714 proteins changed in response to miR-542-3p inhibitor, related to Figure 14.18D) RNA-Seq data for human endometrial biopsies for mRNAs matching 181 proteins changed in response to miR-542-3p mimic AND inhibitor, related to Figure 14
Genes (59): AATF, ABRAXAS2, ACACA, ADSS2, BOP1, CAVIN1, CIP2A, CRYBG1, DCAF1, EEF1AKMT1, ELAPOR2, ELOA, FHIP2A, FMC1, GAPDH, GET1, GGNBP2, GSDME, H2AC20, H2AZ1, H2BC12, H2BC26, ILRUN, INTS11, ITPRID2, METTL13, MLLT6, MRTFB, NARS1, NAXD, NCBP2AS2, NRDE2, PCLAF, PIGW, PPP4R3B, PSME3IP1, QARS1, RACK1, RBIS, RBM8A, RBMXL3, RCC1L, RETREG3, RIOX1, RIOX2, RMC1, RMP64, SARS1, SELENOO, SELENOS, SORD, SPART, SRGAP2, STEEP1, TOMM70, UBR4, UTP4, VPS35L, WDR46

Column: mmc19.xlsx-Supplementary_Table_18A-Supplementary_Table_18A_List_of_gene_names_in_segments_of_Venn_diagram_in_Figure_14
Genes (34): AP5Z1, ARPIN-AP3S2, ATP5MG, C2CD5, CARD19, CDIN1, CIAO2B, DCP1A, ECPAS, EPRS1, ESS2, GCN1, HIKESHI, JPT1, KNL1, LARS1, MACROH2A1, NAXE, NECTIN2, NME1-NME2, NOPCHAP1, OBI1, PATJ, PEDS1-UBE2V1, PIMREG, PIP4P1, PNMA8A, RFLNB, RIOX2, SGO1, TARS3, TEPSIN, TSPYL1, YAE1

Column: mmc19.xlsx-Supplementary_Table_18A-Unnamed_3
Genes (13): FHIP2B, H2AX, INTS13, LRATD2, METTL26, NIBAN1, NRDC, NSD3, PCNX3, PLPBP, RBP2, RTF2, TPM1

Column: mmc19.xlsx-Supplementary_Table_18A-Unnamed_4; mmc19.xlsx-Supplementary_Table_18B-Unnamed_3
Genes (1079): AAGAB, AAMP, AARS2, AASS, ABCC1, ABHD16A, ABHD5, ABR, ACAT2, ACLY, ACOT4, ACOX1, ACSL3, ACTR3B, ADA, ADAM9, ADAP2, ADD1, ADD3, ADGRG1, ADIPOR1, ADSL, AFAP1L2, AGPAT1, AGPAT2, AGPAT5, AIRIM, AK3, AK6, AKAP1, AKT1, ALDH18A1, ALDH1L2, ALDOA, ALKBH5, ALKBH8, ANAPC4, ANKHD1-EIF4EBP3, ANKRD27, AP1M1, AP1M2, AP3S1, AP5S1, APAF1, APEX2, APOB, APOOL, AQR, ARAP1, ARF6, ARFGEF1, ARHGAP17, ARHGAP19, ARHGAP5, ARID1B, ARID3A, ARIH2, ARL1, ARL2BP, ARPC1A, ARPP19, AS3MT, ASF1A, ASH2L, ASNS, ASXL1, ATF7, ATG16L1, ATG3, ATG4B, ATG7, ATP6V0D1, ATP7B, ATP8B1, ATRN, ATRX, ATXN10, ATXN7L3B, AVL9, BAG1, BAG4, BAIAP2L1, BANF1, BCL2L1, BCL2L12, BCL7B, BDH1, BICD1, BIN3, BLM, BLTP2, BLVRB, BMPR1A, BRAT1, BRD3, BRD8, BRF1, BSDC1, BTBD1, BTBD2, BUB3, BYSL, C11orf68, C17orf75, C2CD2, C2CD5, C3orf38, C4orf33, C6orf120, C9orf78, CA13, CABLES2, CAMK1, CAMK2D, CAPN6, CAPRIN1, CAPS, CARM1, CASD1, CASKIN2, CASP6, CASP8, CAV1, CBX5, CCAR2, CCDC12, CCDC43, CCDC91, CCNDBP1, CCNT1, CCT3, CD109, CD44, CD46, CD47, CDC123, CDC34, CDC42BPA, CDC45, CDCA8, CDIPT, CDK16, CDK4, CDK5, CDK5RAP3, CEBPB, CEBPZ, CENPH, CENPU, CEP78, CERCAM, CETN3, CFAP20, CHAF1B, CHCHD4, CHEK1, CHM, CHMP2A, CHMP3, CHMP4C, CHMP5, CHORDC1, CHPF2, CHUK, CINP, CKB, CKS1B, CLCN5, CLDN1, CLPTM1L, CLPX, CLSPN, CMPK1, CNBP, CNKSR1, CNN3, CNOT10, CNOT6, CNTN1, COA7, COASY, COG4, COL4A3, COL6A1, COL6A2, COL9A2, COMT, COPG2, COPS5, COPS7A, COQ6, COQ9, CORO1B, CPE, CPSF3, CPTP, CRABP2, CRADD, CSK, CSNK1G3, CSRP1, CSTF3, CTF1, CTSB, CTSH, CTSZ, CTU2, CUL1, CWC27, CXorf38, DAB2IP, DBT, DCAF11, DCAKD, DCBLD1, DCDC2, DCPH1, DCUN1D1, DDB1, DDR1, DDT, DDX19A, DDX39B, DDX4, DDX42, DDX43, DDX47, DEK, DENND4C, DERL1, DESI2, DGKE, DHCR24, DHRS2, DIAPH2, DIP2B, DIS3, DIS3L, DIS3L2, DLG1, DMXL1, DNA2, DNAAF5, DNAJA1, DNAJA2, DNAJA4, DNAJB1, DNAJC30, DOHH, DOK7, DPYSL4, DSG2, DSTN, DTWD1, DUS2, DUSP3, DYNLL1, DYNLL2, DYNLRB1, DYNLT3, EARS2, ECD, EDC3, EDF1, EDRF1, EEF1B2, EEF1D, EEF1G, EEF2, EEF2K, EFNB1, EHBP1, EHHADH, EIF1AD, EIF2B1, EIF2B2, EIF2B3, EIF3F, EIF3J, EIF3K, EIF3L, EIF4A3, EIF4EBP1, EIF4ENIF1, EIF4G2, ELAC2, ELL, ELP4, EMC1, EML4, ENO1, ENPP1, ENTPD5, EPCAM, EPDR1, EPHA2, EPHA5, EPHB4, EPM2AIP1, EPN1, EPN2, ERCC2, ERCC4, ERF, ERGIC2, ERH, ERMP1, ERO1B, ESYT2, ETF1, EXOC4, EXOSC10, EXOSC2, EXOSC3, EXOSC5, EXOSC6, EXOSC7, EXOSC8, EXOSC9, FAAH, FABP5, FADD, FAF1, FAM120B, FANCA, FANCB, FANCG, FARP1, FARP2, FARSA, FASTKD1, FBXL18, FBXL20, FBXO2, FBXO28, FBXO3, FBXO30, FBXO9, FCHO2, FDXR, FGD4, FHOD1, FIS1, FITM2, FKBP15, FKBP1A, FKBP3, FKBP7, FLAD1, FLCN, FLNB, FLVCR1, FN3K, FOXJ2, FOXK1, FPGS, FPGT, FRAS1, FRG1, FRMPD3, FSCN1, FTO, FUBP1, FUCA2, FUOM, FYCO1, G6PD, GAK, GAMT, GATAD2B, GATB, GBF1, GBP1, GCAT, GCLC, GDI1, GEMIN8, GET4, GFER, GGCX, GHDC, GIPC1, GJA1, GLS2, GNA12, GNAI1, GNAI3, GNG10, GNG12, GNL3L, GOLM1, GOPC, GORAB, GOT1, GPAT3, GPAT4, GPCPD1, GPX8, GRAMD1A, GRB10, GSKIP, GSN, GSPT1, GSR, GSTM2, GSTM3, GTF2A1, GTF2A2, GTF2E2, GTPBP2, GTPBP3, HABP4, HACD4, HARS2, HAUS5, HCFC1, HCFC2, HDAC2, HEATR3, HECTD4, HJURP, HMG20A, HMGB2, HMGN1, HMGN2, HMGN3, HMOX1, HOMEZ, HPS5, HS6ST1, HSP90AA1, HSPD1, HSPE1, HUS1, HYCC2, IBA57, IDH1, IGLL5, IK, INA, INPP1, INPP5K, INTS1, INTS10, INTS15, INTS2, INTS4, IPO4, ISCA1, ITGA2, ITPR2, JAG1, KAT2B, KATNA1, KATNBL1, KBTBD4, KBTBD7, KBTBD8, KDM1A, KGD4, KIF1A, KIF21A, KIF2C, KIF3B, KLC1, KLHL14, KMT2B, KPNA3, KRT19, LAD1, LAMC2, LANCL1, LBR, LEPROT, LGALS8, LIMS1, LPCAT1, LPCAT2, LPCAT4, LRPAP1, LRRC40, LRRC8A, LRRFIP1, LSM14B, LSM4, LZIC, MAD2L1BP, MADD, MAFG, MALT1, MAP1B, MAP4, MAP4K2, MAPK8, MAPKAPK2, MAPRE2, MAPT, MARK1, MARS2, MBD2, MBD3, MBOAT7, MBP, MCAM, MCM3AP, MCM7, MDH2, MDN1, ME1, MEA1, MED13L, MED26, MED30, MED4, MED8, MEGF9, METTL17, METTL3, MFN1, MFN2, MGAT1, MGRN1, MIA3, MINK1, MINPP1, MIS18A, MKRN2, MLF2, MMAA, MMACHC, MMP14, MMS22L, MOB1B, MOCS2, MON2, MORC3, MOSPD2, MOXD1, MPV17L2, MRPL10, MRPL12, MRPS2, MRPS27, MRPS28, MRPS34, MSH6, MSMO1, MSN, MT1F, MT1X, MTA1, MTFR1L, MTHFD1L, MTHFD2, MTHFSD, MTMR1, MTMR10, MTMR6, NAA10, NAA16, NAA25, NAA35, NABP2, NAGK, NAP1L5, NAT14, NBEA, NCAPD3, NCAPG2, NCAPH, NCAPH2, NCDN, NCKAP1, NCKAP5L, NCOA1, NCOA7, NDST1, NDUFB10, NDUFB11, NDUFB5, NEK7, NEXN, NF2, NFATC2, NFU1, NFYB, NHSL1, NHSL3, NIPSNAP1, NIT2, NLE1, NLN, NMRAL1, NOC2L, NOL11, NOL9, NOP14, NOS1AP, NOTCH2, NOVA1, NPC1L1, NPM3, NR3C1, NRBP1, NRGN, NTPCR, NUDCD1, NUP155, NUS1, NUSAP1, OAT, OCLN, OGG1, OMA1, OPHN1, ORC2, ORC4, ORC5, OSBPL11, OSBPL2, OSBPL8, OSTM1, OTUB1, OTUD6B, OXA1L, OXLD1, PAK4, PARN, PARP4, PARVA, PATL1, PBLD, PCBP2, PCDHB11, PCID2, PCK2, PCNA, PDCD2, PDCD2L, PDCD4, PDIA6, PDPK1, PDRG1, PEX1, PEX5, PFDN1, PFKM, PFN2, PGM3, PHF20L1, PHLDA3, PICALM, PIEZO1, PIGN, PIGU, PIH1D1, PIK3R1, PITHD1, PKM, PKMYT1, PLAA, PLCG1, PLEKHA1, PLEKHA2, PLOD1, PLS3, PM20D2, PML, PNPO, POLA1, POLD1, POLDIP2, POLR2B, POLR2J, POLR2L, POLR3F, POLRMT, POM121, POMP, POP5, PPME1, PPP1R1B, PPP1R2, PPP1R7, PPP2R5E, PPP3CA, PPP6C, PRADC1, PRDX5, PRDX6, PRKAA1, PRKAB1, PRKAG1, PRKAR1A, PRKAR2A, PRKAR2B, PRKD2, PROM1, PRPF6, PRR11, PRR12, PRR15, PSAT1, PSMB1, PSMC3IP, PSMC6, PSMD2, PSMD3, PTBP2, PTPN11, PTPN2, PTPRF, PTRH1, PUM2, PUS7, PXMP4, PYCR2, PYGO2, QSER1, R3HCC1, R3HDM4, RAB11FIP1, RAB13, RAB17, RAB18, RAB1A, RAB21, RAB27B, RAB29, RAB32, RAB34, RAB39A, RAB3GAP1, RAB3IP, RABEPK, RABGAP1, RABGGTA, RAD18, RAD51AP1, RAD51C, RAF1, RANBP2, RANBP3, RANBP9, RANGAP1, RAP1GAP, RAPGEF5, RAPGEF6, RBL2, RBM33, RBM42, RBM5, RBMS2, RBPJ, RCL1, RCOR3, RDH10, REM1, RFK, RFX5, RHEB, RHOC, RIMOC1, RIOK2, RMI1, RMI2, RMND5A, RNASEL, RNASET2, RNF114, RNF14, RNF5, ROMO1, RPAP1, RPAP3, RPIA, RPL22, RPL22L1, RPL23, RPL36A, RPL37A, RPL7L1, RPLP1, RPS10, RPS11, RPS13, RPS15A, RPS16, RPS17, RPS19, RPS19BP1, RPS2, RPS20, RPS25, RPS3, RPS3A, RPS5, RPS6, RPS6KA1, RPS6KA3, RPS6KA4, RPS6KB2, RPS8, RPSA, RPTOR, RREB1, RRM1, RRP1, RRP36, RSPRY1, RTF1, RUNDC1, S100A10, SACK1B, SACK1G, SAR1A, SARAF, SARS2, SCAF4, SCD, SCFD2, SCPEP1, SDC1, SDC3, SDF2, SEC11A, SEC13, SEC23B, SEC24C, SEMA3B, SEMA4B, SENP6, SEPTIN9, SESN2, SETD3, SF1, SF3A1, SF3A2, SF3A3, SF3B1, SFT2D3, SFXN1, SFXN2, SGSM3, SGTA, SH3BP5L, SH3D19, SH3KBP1, SHPRH, SHROOM3, SHTN1, SIRT6, SKP2, SLC12A2, SLC12A7, SLC16A3, SLC1A5, SLC25A11, SLC25A22, SLC27A1, SLC30A7, SLC35B1, SLC36A4, SLC7A1, SLC7A6, SLC7A6OS, SLC9A1, SLC9A6, SMAD4, SMARCA1, SMARCAD1, SMCR8, SMG8, SNAP23, SNAP29, SNCA, SNTB1, SNTB2, SNX10, SNX12, SNX7, SORL1, SPAG5, SPAG7, SPAST, SPC24, SPCS1, SPCS2, SPCS3, SPIN3, SPRY4, SPTBN1, SPTLC1, SPTLC2, SPTY2D1, SRCAP, SRD5A3, SREBF1, SRFBP1, SRP54, SS18, STAM2, STAT2, STK3, STK38, STX12, STX2, SUCO, SUGP2, SUN2, SYF2, SYNJ2BP-COX16, TAB2, TAF11, TAF6L, TARBP1, TARDBP, TATDN1, TAX1BP3, TBC1D13, TBC1D2, TBC1D22B, TBC1D7, TBCA, TBP, TBPL1, TCP1, TDP2, TELO2, TERF2IP, TFCP2, TFRC, TGFBR2, TGOLN2, TGS1, THEM6, THNSL1, THSD7B, THUMPD1, TIMELESS, TIMM13, TIMM17A, TM7SF3, TMCC1, TMCO1, TMCO4, TMCO6, TMED1, TMEM167A, TMEM209, TMEM41B, TMEM65, TMEM87A, TMPRSS2, TMSB4X, TMTC1, TMTC3, TMX3, TNFAIP8, TNFRSF10A, TNK1, TOMM34, TONSL, TOP3A, TOR3A, TPD52L1, TPP1, TPT1, TRA2B, TRABD, TRADD, TRAFD1, TRAP1, TRIM27, TRIM3, TRIM4, TRIO, TRMT10C, TRMT2A, TRMT5, TRNT1, TSC2, TSC22D2, TSEN54, TSPAN13, TTC13, TTPAL, TUBA1A, TWF2, TXNDC5, TXNL4A, TXNRD2, TYK2, TYW1, UBAC1, UBAP1, UBE2B, UBE2D4, UBE2L3, UBE2M, UBE2O, UBE2Q1, UBE2R2, UBE2S, UBE2T, UBN1, UBP1, UBR4, UBXN2B, UBXN6, UBXN7, UBXN8, UCHL5, UFL1, UGT8, UNC13B, UPP1, UQCRH, URGCP, URM1, USP11, USP13, USP15, USP22, USP39, USP9X, UTP14A, UTRN, VAMP7, VAV2, VCPIP1, VDAC1, VDAC2, VDAC3, VEZT, VHL, VMA22, VPS13A, VPS18, VPS26A, VPS39, VPS41, VRK2, VRK3, VWA8, VWF, WBP2, WDR20, WDR45B, WDR7, WDR82, WDSUB1, WNK3, WNT11, WRAP53, WRNIP1, XPO4, XRCC6, YEATS4, YIPF2, YIPF5, YY1AP1, ZBED3, ZBTB40, ZC3HAV1, ZC3HC1, ZDHHC17, ZFP36L2, ZFYVE21, ZNF277, ZNF446, ZNF598, ZNF614, ZNF618, ZNF703, ZNG1B, ZNHIT2, ZPR1, ZZEF1
